Paper: PMC3875767
Gene lists read by software from the paper's tables and supplementary files (Rummagene). Names were converted to human gene symbols, whatever the organism studied; row order is not kept.

Column: oncotarget-04-2021.pdf-23-FOXD3; oncotarget-04-2021-s001.pdf-16-FOXD3
Caption: in colon cancer and cervix cancer, and up-regulation in renal cancer and endometrial cancer (**Figure S1A**)
Genes (7): BCL2, MMP14, MMP9, NDRG1, PDCD4, PDGFC, VEGFA
